Paper: PMC10285781
Gene lists read by software from the paper's tables and supplementary files (Rummagene). Names were converted to human gene symbols, whatever the organism studied; row order is not kept.

Column: DataSheet1.docx-1-Antigen
Caption: Click here for additional data file
Genes (9): ACER1, ALDH1A1, ALDH3A1, DSG1, GAPDH, KLK5, OXTR, SPHK1, UGCG
